Source: Rummagene, which extracts columns of genes from supplementary tables. Genes are given as human symbols even where the study used another organism, and not in the table's order.

Genes (351): ERBB3 JAM2 CDHR5 SIRT2 CD276 TNFRSF1B NXPH1 NCS1 ADA SIGLEC9 SLITRK2 IL15 MMP8 IGF2R THOP1 PEAR1 NCAM2 CHL1 RGMA FKBP4 ENO2 SMOC1 CD83 FUCA1 NTRK2 CNTN1 TNFRSF1A ADGRE5 IL6ST DDAH1 CCL17 INPP1 GPNMB NPTX1 CPM STC2 PARK7 GFRA2 IL36R VWA1 SCARB2 ITGB1 LAIR1 VEGFA CXCL8 VTA1 IL18BP SIGLEC5 TNFRSF4 CD200 IL1RN CSF1 GFRA1 GPR37 SOD1 NECTIN2 ACTA2 THBS2 CLSTN2 AMY2A TGFBR3 FLRT2 TNFRSF14 QPCT CD55 GUSB NOTCH3 ISLR2 NBL1 IGFBP7 CD46 TXNDC15 EPHB6 CXCL1 IL6 ACAN SCLY IFNGR2 RSPO3 MILR1 FGF5 NELL1 NPTXR SPARCL1 CD74 CD164 LTBR CDCP1 FXN ENTPD6 PRTN3 GOLM2 SIGLEC6 TNFSF13B LGALS8 DLL1 SCARF2 GDF15 NTRK3 C1QTNF1 CRIP2 LRRN1 L1CAM SDC4 LRP11 ESAM GPC5 CD163 CDH6 PLAUR CA11 SNAP29 MMP1 DSC2 TNFRSF11A NOTCH1 PXN NPTN PILRA TYRO3 FCER2 ADAM23 EPCAM EPHA10 ICAM2 PEBP1 EGFR KYAT1 AXL HMOX2 MIF CNDP1 BSG CLEC7A ROBO2 HGF IL18R1 IGF1R MMP10 PIK3IP1 PTPRF MAPT PTPRN2 LRIG1 TNFRSF10C CD93 PDGFRB TXNDC5 MEGF9 LIF PLXNA4 CCN2 GLOD4 PAM IL17RA PCDH1 FYB1 MANF LDLR NRP2 PLXNB2 CXCL16 CNTN5 DBI AZU1 RNF41 CASP3 IL19 BMP6 EDA2R CLEC14A CRH CST7 CA4 HMOX1 TRIAP1 TNFRSF12A GALNT7 DRAXIN CTSB FGFR2 TIMP3 PVR CBLN4 IFNGR1 RIGI ART3 PPCDC WIF1 ACP5 CNTNAP2 ITGB2 ATOX1 P4HB GPC1 EFNA4 CCDC80 BLMH PPIB SPRY2 HAVCR2 ULBP2 CCN1 MNDA BCAM BAMBI TMSB10 SCG3 PTPRS CHRDL2 AREG SERPINB8 ENPP5 CA14 SOD2 CA1 CCN3 TIE1 IGFBP1 CHIT1 CLSTN1 TNFRSF8 LAYN RGMB RNASET2 NRP1 FCGR2A HYOU1 TNFRSF19 CNTN4 NSFL1C TINAGL1 ADAM15 EPHB4 TNFRSF13C TEK ERBB4 NELL2 SERPINB1 APLP1 CSTB NRCAM LILRB1 ADGRB3 IGSF3 KLK6 F3 LILRB5 IL33R ESM1 RELT GALNT2 CNTN3 MANSC1 PDGFRA TFPI2 CD300LF DKK4 ADGRE2 CRELD2 WFDC2 FOLR2 SORCS2 DTX3 MFGE8 IL10RB SEZ6L2 CD58 VSIR LILRB2 CCL2 KLRB1 FLT3LG GAS6 NID1 FIS1 CIAPIN1 CD300C OSCAR MET RBP2 CPB1 DPP6 MMP3 SLC16A1 SCAMP3 EIF4EBP1 CPPED1 TNFRSF6B IL6R CD14 MESD LAIR2 DSG3 VSIG4 GAL ST6GAL1 DNAJA2 PLXNB3 CXADR FABP2 C1QA NDRG1 CD274 LTBP3 MEGF10 LHPP TXNRD1 TNFSF13 CD109 STC1 DCBLD2 ALCAM SERPINB6 LRPAP1 ROBO1 ENTPD2 SHMT1 SIRPA DDR1 ROR1 PSME2 ADM PLAU CRKL RBKS GFER CHI3L1 SEMA7A OLR1 ACP6 FAS ADAMTS8 CDH2 NCAM1 PDGFA ICAM5 SCARF1 DPP10 TNFRSF10B CRIM1 GLO1 CRTAC1 HARS1 ICOSLG SNCG DKK1 LAMP2 VCAM1 BLVRB SERPINE1
Column: mmc2.xlsx-Table_S3-Unnamed_1
Caption: value of <0.01, with 345 increasing and nine decreasing over baseline following ketamine infusion (**Table S3**)  Table S3. Three hundred fifty-four proteins that had at least two ∗sequential∗ timepoints with significantly different levels compared to baseline at p-value of <0.01 with 345 proteins increasing and 9 proteins decreasing over baseline following ketamine infusion (0.5 mg/kg) over 40 minutes in 9 healthy volunteers

Genes (1094): CRELD2 PIK3IP1 CCL16 C1QA SCGB3A2 IL17RA IFNGR1 GGT5 ALPP SIRPA PCDH1 HARS1 SUSD1 EDIL3 CCL3 HMOX1 WARS1 SORT1 TGM2 CLTA IGFBP1 TNFRSF21 TNFSF10 NPDC1 PLIN3 FASLG RNASE3 FETUB TRIM21 ADA SMOC2 KIRREL2 NDUFS6 S100P DBNL ROBO1 SSC4D ANGPTL3 IL1R1 PTPN1 ATOX1 LGALS3 TSLP SCARA5 ICOSLG RUVBL1 STC2 BRK1 FCN2 NUDC ADAMTS15 MSMB ENG LPCAT2 KDR ING1 SERPINB9 MATN2 ARG1 NUCB2 ACP5 IL6 LRRC25 ESAM NCAM1 CHEK2 WWP2 PSMG3 ADCYAP1R1 MEPE EGF COL4A1 ACTA2 KLK13 AGRN ADAMTS8 DNER VWC2 PDGFB ITGAM STK11 REG1A TIMD4 PON3 SEMA4C CELA3A B4GAT1 TNFRSF10A ATP6AP2 FABP4 MMP10 FEN1 ARNT MILR1 FGF19 DNMBP CXCL9 ENPP7 LGALS8 ANPEP PDGFRB IDUA JAM2 CD93 CREG1 RTBDN CD200 ANGPTL4 TNFRSF14 FKBP4 MITD1 CNTN1 HYOU1 CPA2 DPT REG3A IL6ST FKBP5 PTPRF ENPP5 NPTX1 MZB1 CST3 GFRA3 ST6GAL1 FCRL1 SPARC LRPAP1 TNFRSF4 FUT8 CD48 HTRA2 SFRP1 HAVCR2 SLAMF6 EPHA10 MCFD2 CRACR2A VEGFC SMPDL3A CD109 CXCL5 DBI AOC3 CXCL11 LAIR1 PDLIM7 BLMH EGFL7 TNFRSF6B RTN4R EPCAM COL9A1 TPMT CST7 VCAN OGFR CLMP DCTPP1 SERPINB8 CANT1 CRIM1 PRTN3 CTSD PDCD5 MFAP5 CPE CLEC14A IGFBP7 FOLR1 ADGRE5 CD160 FKBP7 LACTB2 CRHBP RABGAP1L CNTN2 STC1 NECTIN2 MDK CD40LG HAVCR1 LRIG1 PLAU CA3 PLPBP SLC39A14 PLXDC1 KIR3DL1 CA13 CCN1 LAIR2 SERPINA11 CFC1 ROBO2 CXCL13 SPINK1 DKKL1 NPTXR CDH2 PCDH17 FAM3B IL17D LTA4H ULBP2 BOC ALDH1A1 GFAP LGALS9 RIGI IL2RA CDNF CD164 SCGB1A1 SLITRK6 CD4 CHRDL1 CCL4 GAL LAMA4 FLI1 RETN SLC16A1 COL6A3 ATP5IF1 ZBTB16 STX4 CXCL16 PPCDC TINAGL1 CC2D1A OBP2B PRKAR1A SRP14 METAP2 CGREF1 CTSB FGF21 DECR1 DDAH1 CCL8 AMIGO2 SLC27A4 MME TNFRSF10B STIP1 LPO IGFBP6 ADAM23 TBCC MDGA1 PAMR1 CRNN ANGPT2 SOST CALCA HEXIM1 REG4 ACP6 OMD P4HB IL36R RGMA CD200R1 CTSS LEPR TEK ENAH CD276 IGSF8 MOG FLT4 LTBP2 IL2RB CCL15 DCN NRCAM VNN2 DNPH1 GFER YES1 SERPINB6 BGN STX8 KEL PSME1 NAAA BCAN PTPRS CD244 PRKRA TNFRSF1B NSFL1C CD40 ALDH3A1 ECE1 PKLR PRL ADAM15 DNAJB8 CLEC1B NXPH1 KITLG LRP1 ITM2A LTA SORCS2 NTRK2 IL12RB1 CXCL3 TPP1 IL6R TARBP2 FGFR2 PLXNA4 LILRA2 PVALB TNFRSF13B SPINT2 CNPY4 CD2AP TNFRSF12A MUC13 LIF GLO1 LTBR NMNAT1 CA4 PREB FCRL6 ZBTB17 WFIKKN2 HYAL1 GALNT2 TFF1 DCTN1 INPPL1 REN MET TNFRSF9 VSIG4 MED18 CLUL1 CSTB FSTL3 CDCP1 MMP12 NOS1 APEX1 MMP1 EPHB6 CXCL8 EFEMP1 TBC1D5 DCBLD2 ARHGAP25 MFGE8 ATP6V1F CA11 IL1R2 CLPS LY6D ARID4B SIGLEC9 ACVRL1 MEGF9 CD84 SMPD1 SERPINB5 CES2 ANXA4 THBS4 NOTCH1 SELP ITGB6 MNDA ASAH2 IGSF3 SPINT1 GHRL TYMP IL33R RWDD1 NELL1 LGALS4 CTSL CD274 IL18BP CTSH TANK RARRES2 SERPINE1 PLXNB2 CRISP2 PROC GLRX CCN2 DSC2 CRADD ICAM3 VCAM1 PDCD6 PDCD1LG2 CA9 KAZALD1 ADGRG1 FOXO3 SPON2 MANF AHCY BMP4 CD1C CCL28 CD22 AMFR APLP1 CPB1 ARSA IL1RN EPHA1 LYN EDA2R EGLN1 METAP1 CD302 DRAXIN ALCAM CD63 SULT1A1 MSR1 USP8 CNPY2 SPP1 DDR1 THBD PSME2 CDH3 PLAUR IGFBP3 DPP6 KIT FLRT2 VWF CCL19 NFASC NCS1 FLT1 RNF41 GDNF ICAM2 CA14 CST6 LRRN1 CBLIF IL17RB NME3 MMP8 EBAG9 OSCAR CRKL NT5E ENPP2 CRIP2 PNLIPRP2 SIGLEC6 EZR CCL14 TNFRSF11B TNXB SLAMF8 PEAR1 ITGB5 SIGLEC7 PEBP1 MB AREG SOD2 GRPEL1 TNFSF13 HDGF PODXL2 SIGLEC5 LBP TIA1 F3 SNCG NBL1 CD99L2 MESD BST2 PGF SFTPD EFNA1 ADAMTS16 GFRA2 GUSB MAVS OGN SEZ6L2 TBC1D17 CSF1 INPP1 IL12B IL7 CD300E SPRY2 FURIN CPM IL13RA1 GPNMB DKK1 MAP2K6 RHOC SUSD2 MLN TPSAB1 SDC4 VEGFA EPHA2 ARSB APOH LRP11 CD27 PRSS8 EPHB4 CD79B TXNRD1 CASP3 EPS8L2 PLA2G1B IDS IL34 TNFRSF19 CRTAC1 ICAM1 MMP3 FABP5 NRP2 IL19 RABEPK EDAR CNTN5 CCL11 CD69 DPP10 CD55 ADAM8 STAMBP SNAP29 LILRB4 CD5 CLEC7A AARSD1 FGF5 CALB2 PSPN DFFA LAMP2 PHOSPHO1 NUDT5 MCAM BTC ENO1 HGF MERTK C2 SNAP23 SIRT2 CD58 KLK10 GGT1 PPP3R1 HPGDS GH1 ADM SPINK5 TIGAR DCTN2 NRTN CLEC4A THY1 PPME1 CDON CCL24 IL10RB NOTCH3 CTSV TMSB10 PTK7 LHPP STX6 F11R HS6ST1 CD8A TNC FLT3LG TIMP4 TREML2 SCG3 SCARF2 CTRC PDP1 COMT CA2 TBL1X PTGDS PTPN6 NFKBIE LGALS1 GPC1 SCARB2 TFF2 MPIG6B FIS1 SMAD5 MAD1L1 PILRA ANGPTL2 ANXA3 SCAMP3 LEFTY2 IFNGR2 ITGB2 GRN PCSK9 MPO B4GALT1 VASN KLRB1 MGLL CA6 DKK4 DLL1 MAEA RBP2 F7 IL15 CD177 TGFBR2 FYB1 CBLN4 PTPRN2 MMP7 CD33 GDF15 NCAM2 AXL SEZ6L POLR2F FUCA1 CNTN4 CSF2RA LCN2 KLK11 LAYN AGRP ACAN PLA2G4A ERP44 PRSS27 AHSP MSTN PADI2 TNF CCN3 SDC1 TXNDC5 ENTPD5 PLTP HSPB6 BAIAP2 WFDC2 PVR SERPINA12 ISLR2 PECAM1 LPL SKAP2 TMPRSS5 ANGPTL1 FXN TIMP3 AKR1B1 TNFRSF11A GRAP2 ADGRG2 CRLF1 SERPINB1 MSLN HMBS BCAM SIAE WIF1 MPI APRT TIMP1 AMBN ACY1 RGMB CHI3L1 FLT3 CHRDL2 MMP9 NOMO1 IL4R DSG2 BTN3A2 PSMA1 CD74 GGH FAS CD46 RASA1 DSG3 CCDC80 NDRG1 CD14 GLB1 TFRC TFF3 HK2 CRTAM GAS6 CRHR1 DPP4 PPP1R2 CTSF CPVL BLVRB TNFSF13B EIF4EBP1 ADAM22 STAT5B PDCD1 CRIPTO XPNPEP2 TRIAP1 LHB AZU1 CDHR5 COLEC12 TLR3 TIE1 CR2 ERBB4 TYRO3 GOLM2 THOP1 CORO1A UXS1 APP VSTM1 PRSS2 DIABLO FRZB ICAM5 PIGR ISM1 SIRPB1 SETMAR GALNT7 LILRB1 IL1B PRCP WFIKKN1 XG CDC37 S100A11 ELOA NECTIN4 F2R PLA2G15 CD209 KYNU ADAMTS13 CALB1 MANSC1 OSMR SERPINA9 CNTN3 SPOCK1 ABL1 VTCN1 TCN2 IL17A ANGPTL7 CRH RBKS LIFR HSPA1A LBR RRM2B GPR37 NCF2 VAMP5 PRELP TRAF2 HSPG2 TFPI OLR1 SIGLEC10 CCL23 XCL1 PSG1 IGF1R PILRB MARCO CPA1 ITGB1 CIAPIN1 COL18A1 ESM1 CNDP1 SEMA7A PRTG PPIB COL1A1 PIK3AP1 CASP10 CXCL1 SEMA3F GP1BA NPTN HLA-DRA TGFBR3 SUMF2 CXADR CHGB KLK1 ADGRB3 CNTNAP2 MEGF10 TNFRSF13C BMP6 OMG PAPPA L1CAM NEFL FABP1 HNMT BID REG1B BSG BCL2L11 AKR1C4 TREM2 SLITRK2 MIF IKBKG CD59 TNFSF12 CCN4 TACSTD2 PCOLCE IGFBP2 PARK7 ATP5PO IL5RA IL7R KLRD1 TNFRSF8 ERBB2 ABHD14B PAM PFKFB2 IQGAP2 CES1 FAM3C RELT PGLYRP1 SNX9 CCL25 CAPG SCP2 NTRK3 SPON1 CGA ITGAV PAG1 TNFSF14 CHIT1 CCL13 WNT9A GLOD4 SMOC1 ST3GAL1 IL18R1 CHL1 CTSO ENTPD6 FGF23 FOLR3 DTX3 DDC LGMN SPARCL1 SCRN1 PTS PDGFRA TGFBI IGF2R EFNA4 VWA1 CTRB1 GZMB VEGFD MSRA SCG2 CDC27 IFNLR1 KRT5 CTSC HBEGF SELPLG CXCL10 ADGRE2 ADA2 CX3CL1 GNLY HPCAL1 CDHR1 SOD1 S100A4 IL16 QDPR IFNL1 NID2 IL18 CD163 BAMBI CDH5 CPXM1 GSTA1 ART3 LY75 LTBP3 MATN3 C1QTNF1 SIGLEC1 DAG1 DLK1 CDH6 SUGT1 TJAP1 WFDC12 CA12 GZMA FAP DKK3 LILRA5 LEP ENTPD2 CASP8 MAPT CCL21 QPCT TGFA IL1RAP ENO2 APOM PTN NUB1 C2CD2L RAB6A TNFRSF10C AMY2A BIN2 CLSTN2 AMY2B TXNDC15 CCL22 TXLNA PRDX1 AMBP GYS1 PXN VTA1 GKN1 GUCA2A CLEC1A KLK8 PLXNB3 CD99 SORD CPPED1 HSPB1 MIA RSPO3 MAGED1 KIFBP COX5B FCGR2A ROR1 HMOX2 FCGR3B BTN2A1 TAFA5 SCLY AGER UMOD NCAN CCL17 PLAT RNASET2 NELL2 CLEC11A OXT PLA2G7 TGFB1 TNR DPP7 LDLR FST CD38 CDH1 CST5 PRDX6 PI3 CEACAM1 CD300C IGFBPL1 DNAJA2 CLEC5A THBS2 IMPA1 GNE CTSZ SHMT1 COMP TBC1D23 C4BPB GFRA1 NPM1 SCARF1 GALNT10 CCL18 RET PPP1R12A GPC5 CD28 CLSTN1 IGFBP4 CD83 GSTP1 GBP4 NPPC PM20D1 HLA-E RSPO1 ERBB3 CDH15 PDGFA TFPI2 NRP1 ANGPT1 ANG FMNL1 LYPD3 KLK6 LILRB2 FCER2 SSC5D CD300LG F9 BAG6 BST1 SPINK6 NPY LAT FABP2 NADK CCL2 MYOC IL11 PTH1R KYAT1 CKAP4 GZMH CA1 ITGB1BP1 TNFRSF1A SEMA4D CEACAM21 EGFR CD300LF NID1 ITGA5 IVD MFAP3 FOLR2 KLK4 LILRB5 BPIFB1 VSIR
Column: mmc4.xlsx-Table_S6-Assay
Caption: with a p value ≤0.01. However, all comparisons are reported in the supplementary tables (**Table S6**)  Table S6. The parameter estimates, test statistics, and p-values (uncorrected and FDR-corrected) for change from baseline following ketamine infusion (0.5 mg/kg) over 40 minutes in 9 healthy volunteersAll detectable proteins and all timepoints are shown

Genes (1452): CC2D1A RP2 HLA-E GOPC MMP7 SCARF2 CD22 FCGR2A BRK1 LBR CTRB1 CXCL10 CRIPTO ICOSLG FLRT2 TFPI DUSP3 CCL14 ISM1 PLA2G10 BGN S100A12 VTA1 ASAH2 IL4R CNTNAP2 ITGB7 FAP SNAP29 PSPN MMP1 FGF21 KLRD1 PTPRF NOS3 PAM CD33 ENAH ITGB6 TPT1 WFIKKN2 F3 GP6 SUSD2 LILRB2 NRCAM ADAMTS13 MAGED1 DTX3 SPRY2 LILRA5 LHPP MGMT IKZF2 EPHA10 RNF41 RBP2 CDON SFTPA1 CXCL17 AGER IL11 EPHX2 IL18 INPP1 EREG LILRA2 TMPRSS15 ERBB2 SIAE MSR1 CPXM1 SDC4 CETN2 MATN3 CHEK2 RIGI PON3 CST5 DSG4 CNTN2 LXN CLEC4G CAMKK1 MEGF10 RTN4R MVK ANXA11 CRIM1 DPP10 BANK1 MPHOSPH8 CR2 CHL1 CAPG CDH17 NCK2 CIAPIN1 PDGFRA SUSD1 CNDP1 CRLF1 PRSS27 NFATC3 CCN5 SEPTIN9 THY1 FURIN PNLIPRP2 CD5 IQGAP2 CD177 SORT1 STK4 SESTD1 CCL16 AGRP CTSS PRKCQ MDGA1 ITGB5 SFTPD ADGRE5 IL17C CHMP1A LAT OMG RGS8 HEBP1 STX16 MAPK9 PTH1R BAX DNAJB1 PEAR1 IDUA CHAC2 ATG4A WFDC2 PIGR BSG TREML2 GRAP2 OGFR HMOX2 CD79B PTPN1 TIMD4 IGFBP3 CLMP GHRHR SSB VWA1 IL17RA IL13 GP1BA CLSTN1 LRIG1 OSMR ANPEP ATF2 TIE1 IL32 GUCA2A LY75 KLK12 SOST DCTN6 IKBKG RABGAP1L ACY1 CXADR IL12B CLEC1A CARHSP1 GLRX MCFD2 LTBP2 HYAL1 PRCP SNAP23 PDGFB GNLY TXNRD1 IL10RB FST SPOCK1 METAP1 RILP MIA NELL1 LILRB4 CXCL8 DOK2 UBAC1 CD28 TNFRSF8 IFNG CCL8 CD1C SOD2 VASN MTPN NID2 MIF CBLIF PROK1 SORD FYB1 CLUL1 GPKOW TST ARHGEF12 IL18BP PTK7 GPNMB SKAP1 FGFBP1 KIR2DL3 CCN1 NFKBIE C1QTNF1 PREB IL1RAP OLR1 FGFR2 CXCL16 CSF3 LTA PVR BAG3 NELL2 ERBB3 B4GALT1 HSPB1 KLK10 LYPD8 LAG3 IFNL1 GPC5 IL17RB SRPK2 AIFM1 FABP2 TARBP2 PAMR1 FLT3 HEXIM1 SIRT5 CCL25 CLPP USO1 CD48 ADA2 HS6ST1 DNMBP FUT8 L1CAM FABP1 CXCL12 SEMA3F TXLNA PDCD1 HGF CA5A IL15 RAD23B KLK4 MME CRADD CD109 CRX GFRA2 LGALS8 CLTA GKN1 TBCB PSME1 SLAMF1 VTCN1 PXN NCF2 CNPY2 AREG CDH1 KITLG RRM2 FXN CA9 ITGAV CCL13 SSC4D NME3 CD244 PRL TRIM5 EBAG9 FOLR2 CD84 ITGB1BP2 REG1A CLIP2 VEGFA SLC16A1 PLIN3 EPO ACAA1 PADI4 RANGAP1 SPINK5 TBC1D17 COMT CCL21 BMP6 ABHD14B MSLN TYRO3 RRM2B STK11 HGS AMIGO2 RHOC FCN2 CD2AP NT5E TBC1D5 HSPA1A SPARCL1 PKLR FABP5 PPP1R12A NPY LTO1 SFRP1 CD99L2 PTPRN2 CDC37 TNFSF11 SIRPA NECTIN4 PTEN CD99 GSAP SMAD1 MERTK ENTPD6 OXT DAPP1 KLK1 GGH F9 ACE2 DDR1 NEFL JAM2 LTA4H TGFBR2 CCL15 CD40 NUCB2 SH2B3 EGFR PTS TPP1 PRDX6 CDNF MILR1 ESM1 CD276 SIGLEC9 TSHB MAX PTPRM PFKFB2 ADCYAP1R1 CDKN2D CEACAM21 CD160 TNFRSF11B LGALS1 CHIT1 RWDD1 AMBN KYAT1 TIMP4 SCG2 TNFAIP8 SMAD5 BLVRB ARTN SERPINB6 APBB1IP SAMD9L KLK14 CCT5 FCRL3 ADGRG2 MAP3K5 MATN2 CLEC1B IVD GSTA1 CEACAM5 PDCD5 CXCL13 EDAR NTF4 GZMH LY96 MAVS PAG1 CLEC5A PRSS2 FBP1 IRAK1 EPHB4 IL13RA1 CRTAC1 TNFSF10 COLEC12 PGF AMY2A DCTN1 RASSF2 AXIN1 LRRN1 PSME2 CES3 MAEA GGA1 SUGT1 EPHA2 SERPINB8 PPP3R1 FES CNPY4 PLA2G4A CEACAM1 CRH SMOC2 SPP1 TFF2 MARCO PROC TACSTD2 PDCD1LG2 CD83 TBCC DLL1 CLEC7A TXNDC5 EPS8L2 AMFR EIF4EBP1 PRKAB1 MCAM TGFBI TYMP RETN PLAT CLEC11A CSTB MFAP3 FKBP5 ARSA PLTP CCL3 PTPN6 CALB1 ENPP5 ZBTB16 NUDC TPSAB1 STK24 SLC39A14 FGF5 CELA3A AHCY VAMP5 VCAN CD300E ATP6V1D KLRB1 CPE CCL2 CCL18 LYPD1 CD93 ISLR2 SCRN1 MYO9B CST7 TNFRSF12A F2R TNFRSF9 GALNT7 LTBR SCAMP3 CPA1 PLXNB2 PDP1 TCL1A MLN RCOR1 PHOSPHO1 TPMT PLAUR KLB PON2 GAS6 CRHR1 DAB2 CTSH COL9A1 COPE IL17A STAT5B FLT3LG SIRPB1 ESAM ANXA3 NPPB SLC39A5 PLA2G15 HAO1 MNDA THOP1 IL33R ANGPTL3 GPR37 RBP5 CEP85 CD70 EZR ACOX1 TFRC NOMO1 HAVCR1 IGSF3 S100A4 MMP12 REG3A AK1 MANSC1 CEP164 NCLN IL16 ODAM PIK3IP1 FCRL6 PECAM1 DUOX2 CD46 CALB2 LGALS3 ST3GAL1 AGR2 PLA2G7 NGF CCN4 CD59 MET CPVL TIGAR PRDX3 NCAM1 CX3CL1 CD300C PRTG BMP4 FGR MSTN IL15RA ERBIN SIGLEC5 ICAM1 KDR DKK3 IGSF8 LEP CTSB TSPAN1 CDH5 PDGFRB WWP2 SLITRK2 IMPA1 NBL1 EGF HAGH IL2 LIF PSMD9 CTSO PQBP1 ACTA2 SELP PPY ANGPTL7 ANXA4 CD14 REG4 SIRT2 CNTN5 MRPL46 SOD1 CXCL3 NPTN CRISP2 CD27 CCL23 LAP3 HMBS CTF1 CA12 IL6ST SPON1 ALDH3A1 RET VSTM2L NPTX1 WFIKKN1 ITGB2 APLP1 NUDT2 RARRES2 AHSP NAAA AGRN EDIL3 CCL28 ART3 KRT14 ARSB C2CD2L PLPBP EGLN1 APP SCLY AOC3 ACVRL1 PRTFDC1 TNFSF13B F7 GSTA3 DECR1 MMP8 TREM2 CTRC CD38 DNER PLAU SPINT2 GLO1 FABP6 ADAMTS15 PCDH17 B4GAT1 IL2RA DPP6 CD8A SLAMF6 PLXNA4 VSIG4 XPNPEP2 LYN SIGLEC15 HNRNPK CASP10 SMPDL3A SDC1 CTSD EPHA1 GFOD2 SERPINE1 NOTCH3 IL24 NTRK2 DSG3 ATOX1 CNTN1 GOLM2 HS3ST3B1 ACP5 NRTN FCRL1 VNN2 CD40LG TPPP3 CLC ANGPT2 CA6 SCGN COMP APRT CXCL11 HTRA2 S100A11 LAMA4 CRTAM ASGR1 SERPINA12 CA13 ITM2A CXCL5 DGKZ CDHR2 GZMB PILRA PM20D1 DBNL WFDC12 LAYN LILRB5 ADA IL33 S100P BAG6 TNFRSF10C PARK7 MUC13 CLSTN2 PDLIM7 MMP3 ABL1 FGF23 CXCL14 ADGRG1 SERPINA11 PBLD PAEP CKAP4 TMPRSS5 AIF1 IL17F LRRC25 P4HB MYOC FLI1 ANXA10 BLMH CRKL FOXO1 PPIB LYAR RSPO3 ERP44 CCL24 REG1B TNNI3 PSG1 NTRK3 FCGR3B ITGA11 SLITRK6 TP53 SPINK6 RABEPK RSPO1 TNFRSF1A COL18A1 CST6 HCLS1 FEN1 CCL5 WAS RELT GRPEL1 BCAM MED18 SUMF2 IL1R2 TNFSF12 RASA1 CES2 S100A16 OGN DNPH1 TNC SNX9 DDAH1 GH1 LYPD3 TNFSF14 TINAGL1 COX5B IRAG2 APOH IL17D GZMA NSFL1C ENO2 FCRLB EFNA4 CEP43 ICAM5 PTGDS LRP1 SCARB2 PCSK9 IL18R1 QDPR SLAMF7 RTBDN CD302 CD274 SPARC CDCP1 SCARA5 ATXN10 EDA2R CDH2 LHB IGF2R LY6D DRAXIN LAMP3 SH2D1A ADAM23 LIFR HPCAL1 CD163 GCNT1 IL7R CCL20 CRHBP IL1R1 TNFRSF13B PFDN2 DCTN2 TP53INP1 BIN2 AGR3 FSTL3 CASP8 BID IGFBP6 CDHR5 CHI3L1 CHRDL1 PADI2 RAB6B NOTCH1 TBC1D23 VAT1 APEX1 ANXA5 HBQ1 WNT9A MAPT MDK MZT1 FCGR2B DARS1 CEACAM8 ANKRD54 CNTN3 CCN2 VPS53 TGFBR3 ARNT ATP6AP2 MESD TEK KAZALD1 LBP DKK1 OBP2B THBD CPA2 TIMP1 TNFRSF10A GRK5 PODXL2 DAG1 CLEC6A C19orf12 LPCAT2 STAMBP INPPL1 PEBP1 AMN SCG3 MZB1 VMO1 OPTC SEMA4C NPDC1 CD69 FGF19 GFRA1 FCRL5 CEACAM3 CCL22 GPC1 CTSV CD6 CA14 MEP1B IL36R BAMBI TNFSF13 DPT RGMB IL6 FLT1 HBEGF FOSB BCAN CASP1 CSF1 PLXDC1 CST3 PRDX5 TNFRSF21 ANGPT1 TNFRSF11A MGLL ICAM4 VPS37A CALCOCO1 SMOC1 CDHR1 EPCAM AMBP TXNDC15 POLR2F AXL TCL1B BTN3A2 KCNIP4 ADAM22 HAVCR2 GPA33 GLOD4 RAB37 CLEC14A OSCAR CD4 ILKAP NDRG1 WASF1 YES1 FETUB DCBLD2 UMOD HNMT ATP5PO TRIM21 CGREF1 HARS1 EIF5A RARRES1 MSRA DPP7 SULT2A1 SPINT1 CCN3 PGLYRP1 SSC5D FUCA1 PMVK CD34 CD164 ENO1 PRDX1 HDGF SIGLEC1 EPHB6 IDS VEGFC IL7 PI3 CLSPN MSMB CGA VSIR NUDT5 APOM GLB1 ING1 QPCT FAS SEZ6L2 GDF15 LDLR TNFRSF6B MUC16 TIA1 MASP1 PDGFA OMD HSPB6 GALNT2 F11R HYOU1 HMOX1 RBKS MPIG6B COL1A1 PDGFC MMP9 WASF3 CA1 SF3B4 CERT1 PRSS8 METAP2 DLK1 CCL17 GALNT3 KIFBP ICA1 VIM RNASET2 ITIH3 DNAJA2 GGT5 FASLG WIF1 TSLP SETMAR CEP20 SCGB3A2 EIF4B FXYD5 CBLN4 IL10RA PLIN1 NPPC ROR1 CDC27 CDH6 ELOA IGF1R TCN2 FMR1 CRIP2 ARHGAP25 SEMA4D DPEP2 BACH1 CASP2 ARG1 FADD TNFRSF10B DBI PPP1R2 IL12RB1 CA2 TFF1 LGMN C2 KIRREL2 MAD1L1 CORO1A STC2 ADGRE2 MAP2K6 LILRB1 NID1 SLAMF8 AGXT SERPINB5 KEL STX8 PTN PTPRS MB ATP5IF1 SLC27A4 WARS1 ULBP2 SMARCA2 HPGDS IGFBP1 FGF2 MEPE IL3RA NADK KIR3DL1 MANF TBL1X FABP4 TACC3 KRT5 SRC DPP4 NECTIN2 DCN GLT8D2 CRELD2 TNFRSF13C MEGF9 CDH15 LAIR1 TDRKH CNST STXBP3 FHIT SCGB1A1 FRZB ZBTB17 ST6GAL1 CXCL9 EFEMP1 IPCEF1 CD200 DCTPP1 VCAM1 CD209 NBN CEBPB COL6A3 MAP4K5 IL5 LGALS4 SKAP2 SELPLG THBS2 DPEP1 CREG1 ITGB1 FOLR1 GBP4 TNF TANK BPIFB1 CCDC80 PSRC1 GDNF KLK11 DFFA SHMT1 FOLR3 AMY2B HLA-DRA JUN GHRL BTC ENTPD5 PSIP1 EIF4G1 PLA2G1B SIGLEC7 DNAJB8 IL1RN ADAM15 CD300LF ICAM2 GFAP STIP1 PTX3 PAPPA CANT1 CCL7 CA4 MPI ECE1 CNTN4 ENPP7 CHRDL2 PODXL IFNGR1 GCG AKR1B1 ACTN4 CALCA IDI2 SEMA7A NDUFS6 IRAK4 FCER2 CTSF ADGRB3 LGALS9 PCDH1 SCARF1 CLEC4C AKT1S1 AARSD1 NUB1 SERPINA9 AFP AKR1C4 NXPH1 IGFBP2 ALPP CTSZ NMNAT1 CFC1 SELE ANGPTL1 BIRC2 GFER XCL1 CDH3 CSF2RA SCP2 CCL11 NRP1 SPON2 PDCD6 FAM3C ENTPD2 VASH1 AZU1 SERPINB1 CD74 NCS1 ITGB1BP1 MITD1 GALNT10 GUSB CTSL C4BPB LAMP2 LSP1 FUS IL22RA1 CPPED1 TGFB1 VEGFD FIS1 LAT2 GMPR HSD11B1 ARID4B GRN DCXR PPP1R9B ACP6 PRELP TNR ADM GH2 FCRL2 CPM CCS IL1A ICAM3 SULT1A1 PARP1 CXCL1 EGFL7 BCL2L11 FKBP7 IL4 IL10 ATP6V1F TIMP3 IL19 GNE CLEC4D IL5RA CHGB ALDH1A1 IL34 IL20RA CA3 OSM CCL26 TRAF2 CD58 TLR3 JCHAIN DKKL1 SFTPA2 SORCS2 BCR ITGA5 BTN2A1 SIT1 TNFRSF4 IFNGR2 PRKRA CDSN LPL FABP9 CXCL6 CCL4 XRCC4 AOC1 ALCAM GBP2 THPO BST2 AKT3 DRG2 NPTXR FLT4 REN NFASC TGM2 PIK3AP1 MFAP5 PLA2G2A PAK4 ANGPTL4 XG DSG2 NTF3 TNFRSF19 SNCG LRP11 RGMA LEPR UXS1 NINJ1 NT5C3A KRT19 ADH4 CTSC PPME1 ADAMTS16 LACTB2 CLEC4A CDKN1A IL20 FMNL1 LPO IL1B LRPAP1 HSP90B1 DIABLO YTHDF3 RAB6A CRACR2A RUVBL1 CCL27 PLXNB3 MMP13 SERPINB9 ARHGAP1 GFRA3 GSTP1 CLEC10A EFNA1 SCARB1 KYNU ADAMTS8 ANGPTL2 PPM1A IFNLR1 IGFBP7 NCR1 CA11 DSC2 CCL19 INHBC ERBB4 SRP14 CD63 FOXO3 VSTM1 IL18RAP LAIR2 IGFBP4 CLPS HSPG2 DPY30 TAFA5 TMSB10 SMPD1 LCN2 LY9 PSMA1 CASP3 STX4 NFATC1 LSM1 BST1 HK2 GDF2 CES1 LEFTY2 GGT1 FKBP1B CD300LG PVALB KIT STX6 BOC TJAP1 LTBP3 PRKAR1A DDC KLK8 VWC2 TFPI2 PSMG3 CD207 COL4A1 SPINK1 SEZ6L GAL FKBP4 PRTN3 METAP1D NAMPT TRIAP1 KLK6 DKK4 PILRB STC1 CRNN ROBO2 SIGLEC10 MFGE8 NCAN C1QA GP2 CD55 FAM3B ANG CPB1 BAIAP2 GYS1 ADAM8 ROBO1 KLK13 PNPT1 TNFRSF14 THBS4 VWF USP8 RNASE3 ITGAM IGFBPL1 NOS1 PPCDC SIGLEC6 ENPP2 NCAM2 TNXB TNFRSF1B MPO MMP10 MOG IL6R IL2RB ITGA6 TGFA FCAR ACAN KRT18 ENG SLIT2 CD200R1 TFF3 NRP2 SPINK4
Column: mmc3.xlsx-Table_S5-Assay
Caption: sample. A list of all proteins with the corresponding UniProt ID is provided in **Table S5**  Table S5. The list of all proteins in the Olink Explore 1536 panels with the Assay ID and the corresponding Uniprot ID

Paper: PMC10755719
